Paper: PMC6312402 (part 13 of 14)
Source: Rummagene, which extracts columns of genes from supplementary tables. Genes are given as human symbols even where the study used another organism, and not in the table's order.

Column: elife-41460-supp2.xlsx-UNA2_2-GeneID
Caption: in most cases more than 90% of bEXOmiRs were recovered upon EV fraction sequencing (**Supplementary file 2**)  Data from all sublibrary screens with bEXOmiR recovery rates
Genes (2388): ANKRD36C, RAB11B, TBC1D10C, ABCB5, KRTAP5-6, ANKRD29, LRRC17, XKRX, SLC35G6, PLAAT2, KRTAP21-1, ASPN, MUC21, HMHB1, HRCT1, ATP1B4, GDAP1L1, SPMIP5, SGSM1, LY6G6F-LY6G6D, PLEKHA6, AGAP9, LTBP2, SLC6A11, OPN4, KRTAP1-4, FAM174B, ZNF880, SPANXN4, RNF212B, ZMYND15, NHS, KCNK10, MAP3K20, UMODL1, NDST4, TTLL6, TASL, GTSF1L, NPIPA7, CHST8, TBATA, FAM186B, NGRN, IQCF5, MARVELD2, NBPF20, S100A3, PSG5, APOBEC3H, SLC17A2, CRCT1, PARP8, NPIPB4, ARSH, ANKUB1, NKAIN1, HCAR3, SMIM30, SHCBP1L, C11orf42, ANKRD61, KRTAP5-5, GHRL, TSPY1, F2RL2, ZSCAN5C, RETREG1, SPMIP9, REG3A, TMEM255B, GKN2, PCDHGA4, OPALIN, LHFPL3, CSTL1, GPR21, SLC34A1, SORCS2, FSD2, SLC26A8, PSG8, PRR15, MGAT4C, SIPA1L2, KRTAP19-1, CIMAP1C, ZC3H12C, ZP1, CFAP77, SPNS2, KRTAP10-3, OCLN, USP17L18, POTEB, TCHHL1, REG1B, C10orf62, PENK, ERMN, TMEM244, DLGAP1, MS4A12, NREP, C8orf34, PTH2, WAC, KRTAP5-4, MPEG1, TC2N, XPO5, CIPC, EPYC, LRR1, RBFOX3, OOEP, DIPK1C, ZNF879, FAM194C, NKAIN4, BMPER, OPN1MW2, EFCAB8, LCE1C, P2RX2, RUFY4, RAET1E, KRTAP4-1, ASIC5, NCKAP5, MLANA, VCY1B, USP17L19, ZP4, MEDAG, ARSI, GPHA2, HHIPL1, KPNA7, DRAXIN, TMEM266, VCY, CIBAR2, RSPH10B2, SLC15A1, LGALS7B, NKAPL, FCRLA, CRLF2, MLF2, GPR139, CCDC185, IGFL4, FAM25A, CTXN3, CSN1S1, CEBPZOS, SFTPC, TAAR9, ERVW-1, ROPN1, PRR23B, LCE1B, BTNL8, CRTAM, C19orf18, MROH2B, MS4A15, SLC5A4, POU2AF2, KCNE4, NEURL1, SOWAHC, KLRF2, HCAR1, RGS7BP, RIBC2, CD300LF, LURAP1L, CCER2, VCX2, GSG1L, SPATA31A1, CHST9, MYZAP, PRR9, OLFML2B, KRTAP6-3, RXFP1, C3orf49, ADGRL4, JSRP1, SNURF, SEMG1, CNTFR, TEX36, KCNG2, OBP2A, LHFPL1, EFEMP1, GREM1, DCANP1, CRMP1, P2RY8, FTHL17, CYRIA, SLITRK6, TMEM114, ST6GALNAC2, GARIN3, CDC50B, KRT82, HTN1, CRISP3, CNNM1, VXN, MANSC4, CD274, CSRNP3, ART4, C10orf120, TM4SF19, RS1, BSPH1, LCE2D, FCAR, TGM6, HHATL, GPR171, IBSP, EFS, TP53TG3B, PBOV1, GPR150, C8orf74, ZDHHC11B, GLDN, ASIC4, LDLRAD1, RTP5, IGSF21, LRTM1, LGALS14, C2orf15, SH2D4A, CLDN19, PLET1, CST9L, ARHGAP36, LRRC3C, SPATA31A6, ACTL9, PCDHB10, ERFE, WNT7A, C16orf96, ITGAD, KRABD1, SLC39A2, PRND, PARM1, TMEM236, SDR42E2, SLITRK4, ENO4, TARM1, OGFRL1, CBLN4, KLRB1, CDH9, SLC22A12, RNASE8, MUC13, CFAP46, PYDC2, WDR17, ADGRG2, USP17L20, FUT2, PILRB, ROPN1B, USP17L11, BMP5, CATSPERT, SCGB2A2, DNAAF11, PRAMEF7, COL16A1, ANO2, PCDH18, SIRPG, WFDC6, FRG2, HSBP1L1, FCN2, MMRN1, MEIOC, MINAR2, GALR1, TEX44, GPC4, KRTAP29-1, SLC14A1, CCDC182, FAM217A, TSPAN2, KRTAP26-1, COL13A1, FNDC7, TENM2, CLEC12B, TEDDM1, EDN3, TMEM212, RWDD3, CCDC54, SMTNL1, SLC2A5, GAREM1, KCNU1, LCE5A, GPR83, C4orf17, C9orf152, GJD2, DTNA, ITIH2, TEX47, ZP2, GTPBP6, CD163L1, TMEM59L, LSMEM2, AKAIN1, PCDH7, ERICH6B, PRAMEF2, FCAMR, AGER, SPATA3, HIGD1C, KRTAP5-8, HORMAD2, GJB4, EXPH5, NPIPA2, DOK5, CLDN1, CEP295NL, SMCO1, LRRC4, OXGR1, CHST15, THUMPD2, SLC10A1, PDZD9, CRISP1, CLXN, TCP11, SPATA31E1, GBP6, C7orf33, RHNO1, PCDHGA2, DNAAF8, RTP1, C1orf210, OTOP1, LRRC37A, GPR157, NUTM2B, LRRIQ1, ADGRG6, SSC5D, SCRG1, GPR143, AQP7, FAM13C, FXYD5, HGS, TERB2, CCDC149, CDH7, ORM1, FUT6, AMY1B, CCDC144A, CMTM8, GCNT7, EVPLL, WFDC11, ZNF738, KCNA7, ORM2, ADPGK, FIBCD1, RGS1, HP, RIPPLY3, RUNDC3A, OCM, LIX1, ZNF732, DLGAP2, HMGCLL1, TECTB, ANGPTL5, AADACL3, GPR20, C10orf105, GPR22, NPIPB6, PSORS1C2, CILP, ST8SIA4, VSTM5, P2RY10, B3GALT2, NPIPA8, FILIP1, KHDC3L, SLC12A8, ANXA13, PROKR1, NYAP2, CNGA2, BEST3, C7orf57, SERPINE3, FAM167A, PIRT, EVA1C, COL21A1, WFDC13, CSHL1, LINGO4, GJE1, KCNC2, OXER1, SEMA6D, SLFN12, SEMA5B, SLURP1, KRTAP9-8, PIWIL2, TAGLN3, FCRL5, GPC5, CD200, CACNG5, GPR17, FANCD2OS, DYTN, LRRC43, ZNG1F, DUOXA2, SPDYE2B, NIPAL4, SYNDIG1L, TMEM79, MCOLN3, LIMCH1, SLN, SPATS1, GARIN1B, TMEM233, TTLL8, KRTAP12-3, IFNK, MBD3L5, CALML5, RNASE13, ZG16, TMEM130, MYCBPAP, TGFBR3, STEAP4, C9orf50, SOST, KRTAP5-10, RGS22, GPR137B, GPR27, STUM, SUSD5, ATP13A5, KRTAP3-3, PLPP4, CNMD, ACCSL, EMCN, TCP11X2, KRTAP4-9, KCNG4, SPDYE1, TAC4, FAM50B, MT1B, PLEKHG1, SERPINA11, SLC28A1, TMEM100, SLC6A17, NRXN1, SOFU1, ABHD16A, HCRTR1, RAB11A, GFRA4, KRTAP20-3, TMEM132E, MARCO, CLEC1A, GPR101, TEX13B, LRRIQ4, RAB35, SLC13A4, GASK1B, TBC1D10B, PCDHGA9, PSAPL1, MATN3, XKR7, P2RY14, SLC45A2, NXPH2, SPESP1, CD248, COL27A1, PRCD, SYCE3, SLC2A7, YBX1, MRGPRD, CFAP206, RAB27A, CEND1, STPG3, ARMCX4, FAM177B, SCGB1D1, CAPN14, GBP4, CCDC60, KCNAB1, PLPPR2, CNGA4, CDCP2, SERTAD4, BMP15, PRH2, GALNT14, SLC24A5, ABCA10, CRIP1, SACK1E, SMOC2, LRRN4, TMEM171, CFAP221, ITPRID1, SMIM2, NUDT11, CFAP157, POM121L12, FGF12, AQP4, KRTAP1-1, CEP126, INSL6, FAM9B, SLC39A12, GAL3ST3, ZNF66, SAMD3, IZUMO2, FPR3, GPR52, MS4A6E, TMEM210, SLC24A4, SPMAP2L, MUC6, QRFP, FAM9A, C17orf107, BTBD16, SPATA46, TPSD1, IQCF3, RAET1L, TM4SF4, TAAR8, SULT6B1, FXYD3, CLEC9A, TSPAN33, ATP13A4, NPIPB8, CRHR1, KCNV1, MS4A4E, ZNF487, CLEC4E, NECAB1, TMC2, POTEI, TEX46, ANGPTL7, CFAP73, KRT80, FYTTD1, VAMP7, FSBP, GUCA2A, COL24A1, KRTAP10-1, SPRR4, TLR5, CGB7, PDE6A, KRTAP4-11, TBC1D28, TTC34, CALB2, RPTN, PRAP1, KRTAP16-1, GBP7, GPR62, OCM2, IFNL4, MAB21L2, ULBP3, PRRG4, STAM, PSG7, RGS8, SERPINB12, KRTAP19-7, KIAA1217, COL11A2, VN1R4, CLPSL1, PCARE, LRRC66, ARMC3, PF4V1, FAM162B, OTUD6A, SLC35F1, MICB, BRS3, KRTAP2-4, CCDC42, RAB44, VMO1, SPRR2B, SIGLEC14, GPM6B, MCHR1, NID2, VEZT, KRT83, LXN, KRTAP22-1, HIGD2B, TSPY4, KRTAP12-4, LZTS3, GPRIN3, UTS2, PLGLB1, SUN5, EPDR1, EXD2, KRTAP4-5, ERVMER34-1, KRT35, SLC51B, TNMD, WBP2NL, IMPG1, CLRN2, RPAIN, LRRTM3, PRDM11, C1orf146, ABHD16B, LCE3C, LDLRAD2, PKDREJ, TMCO2, CMTM3, FAM180A, PHLDB2, PKD1L1, PNOC, HCN4, SPATA6L, ERICH3, C6orf118, PCDHB4, OTOL1, CCDC198, TMEM150C, THEMIS, CHADL, LRRC72, ASXL3, ASPG, AGO2, RPEL1, MYOF, FIGN, SYNGAP1, SPRR3, SPINK13, ETNPPL, TNS3, FNDC1, ZAR1L, GIMAP6, KRT23, ANO1, KRTAP13-4, KRTAP2-3, CLEC18A, POTEJ, BTBD18, SLC22A31, SLC5A11, GFOD2, AFG2B, SBSN, THSD7A, LRRC4C, SPARCL1, MPP4, CC2D2B, SBSPON, ITGB8, SLC36A3, HLA-DOA, ZAN, PCDHB12, ITPRIPL1, CLMP, PLCXD1, CSNK2A3, CABP7, VHLL, CNGB1, DRC5, TMEM255A, TMEM82, POLR2M, REP15, C2orf66, CCDC184, WDR88, GARIN4, RSRC2, MPPED1, SPRN, PPP1R21, HS3ST4, ATP12A, DTNBP1, MS4A5, TMEM119, NLRP13, SLC14A2, PATE3, FAM133A, MVB12B, CIMIP2C, COL8A1, GPR25, NANOS3, STATH, DROSHA, ADGRF5, EFNB3, PERM1, KRTAP13-1, C9orf153, ADGRG7, HEATR4, DCDC2C, ARL17B, MT4, VTA1, C16orf90, SLCO1B1, PRR20A, OTOR, GPR142, RLN1, MIA, ZSWIM3, RD3L, LRRD1, FHL5, SYNPO2, DRC11, TRIM49D1, UST, SLC9C2, GJA10, A4GNT, CCDC74B, LCE2B, SLC2A10, DCAF8, KCNK4, LEMD1, MCTP2, HEPHL1, PATE2, BTBD6, CLNK, ANKRD65, MALRD1, CEP112, TENM4, HYAL4, MFSD6L, TMIE, WNT5A, SLAMF8, VWA5B2, LRRC55, IGLON5, B3GALNT1, KCNA2, TMEM213, TMEM95, GCNT3, KCNC1, SLITRK3, CRHR2, DYNLT5, SDCBP, LAMC2, SLFN12L, NDNF, DCAF4L2, KRT36, CLCN1, CCDC110, NPBWR2, EFHC1, GPR39, NRXN3, SMCO3, LCE3E, CIROZ, PCDHB11, NIPAL1, GBP1, TMEM229A, ZC2HC1B, TMEM140, VWC2, NXPE1, BRINP3, ASPDH, SAPCD1, ODF1, PCDHGC5, POTEC, URAD, CFAP126, TM4SF20, NHERF4, SLC35F4, PSG4, C21orf140, F13B, SCIMP, CCDC179, C8orf48, INSYN2A, TSEN15, CDHR5, GJD4, NIBAN3, TP53TG3, IFNLR1, LACTBL1, PASD1, TMEM179, CLRN3, COL22A1, PCDH11Y, NPIPA9, NPY1R, ADAMTSL2, GNG5B, SH2D7, FAM184B, ZC3H11D, GLIPR1L1, CALML6, EPGN, SEC14L6, SPATA12, LGR5, ICOS, ACOD1, FCRL3, LRRN4CL, GARIN5B, KRTAP21-3, EIF2S3B, TRARG1, CCM2L, NEGR1, MRGPRX3, SLC44A4, SEZ6L, VSTM2L, FAM86B1, KRTAP11-1, CHCT1, SIGLEC15, GLIPR1L2, ENTPD3, PLPPR1, PXDNL, IFNA4, LGALS9C, SRL, CCSER1, OSGIN1, DSPP, MISP3, SERTM1, LGALS9B, ABI3BP, GBP3, DTHD1, CST9, STH, ITGA1, KCNK16, HYDIN, RBMXL3, CRACD, CIMAP1B, SPDYE4, CDRT15, MUC7, ATP4B, ADCYAP1R1, ARHGEF26, NRG3, TACSTD2, OTOG, CADM3, THSD1, PLEKHG7, CXorf66, SIGLECL1, RXFP3, MFAP5, RUNDC3B, CRYBG3, SFTPA2, POTEG, INSYN1, KRTAP19-2, SLC22A14, TATDN1, CACNA1E, TTC29, TMEM207, MFAP3, PHF24, SAXO1, SACK1C, CCDC63, SPMIP2, THSD7B, GALNT9, CFAP161, TPPP3, JAKMIP2, SLC15A5, CCDC33, SPRR2D, CHODL, TDRD1, KRT28, CIMAP2, TSPYL6, SRRM4, APCDD1, HIGD1B, CCDC27, CFAP107, CLEC14A, TTYH1, FSTL4, HMCN2, ITLN2, B3GAT2, CLDN18, RIIAD1, PLAC9, PHGR1, CEMIP, PRR15L, SERPINA9, C12orf42, C11orf16, BPY2C, C1orf52, PIGP, IPCEF1, DEUP1, SYTL4, FAM9C, GPRIN2, SFTA2, MUC19, INAVA, CCBE1, PRPH2, BOC, FUT7, SPATA4, RETN, TMEM229B, GPR33, C1orf105, LYPD5, TSPY8, KRTAP24-1, VWA5B1, FKBP1C, KRTAP12-2, VWA3B, SPATA32, CSN3, KCNIP4, SLC5A8, FAM81B, HTR3C, ARHGEF33, CLVS2, RCAN2, FAM90A26, FNDC9, SLFNL1, PATJ, TMEM45B, FRG2B, CFC1, TYW3, FSHB, AADACL4, RPRML, MBOAT4, CCDC172, C19orf67, GLIPR1, CATSPERB, TLR10, RNASE7, TDRD15, GIPC2, GPANK1, SCHIP1, OPN1LW, PSG2, SYDE1, PRR27, NETO1, LRRC53, MYMK, PDZK1IP1, PRAMEF25, FRG2C, ODAPH, AQP9, NPIPB15, OOSP2, IGFL1, CACNG8, KRTAP19-6, ANKRD34C, HS6ST2, MS4A14, FIMP1, EPSTI1, WFDC5, NPIPB11, CNGB3, GAP43, CYYR1, PCDHB8, PRAMEF14, CHMP4C, KRT25, CIMIP5, GPR176, CRNN, RALA, CNTNAP3, ANKRD66, ACKR1, ZPBP2, CFC1B, CTAGE9, RNASE10, MBD3L2, IQCJ, FAM221B, KIAA1755, ZBBX, CD1C, C16orf54, MSMP, CCDC183, VN1R2, SPMIP11, VAT1L, EBLN1, HTR3E, C4orf50, EFCAB10, FRRS1L, FPR2, KRTAP15-1, SPANXD, ANGPT4, ITGA11, ZNF816-ZNF321P, FAM163A, NRXN2, C1orf141, CFAP57, ACMSD, FXYD4, SMIM23, UTS2B, TMEM37, BRINP1, RITA1, SAMD7, COL17A1, KIRREL3, MC3R, CLEC1B, EGFL8, ZCCHC12, TSPY2, LRRC19, LRRC3B, SYNDIG1, NPIPB7, HCN1, IQCF2, RXFP4, LYPD6, TAAR5, SIRPB2, MS4A18, AFF2, C22orf42, SMR3A, ANKDD1B, GBP5, NIPAL2, GPR87, ABI3, WSCD2, SYT7, EVC2, CD1E, NSG1, SCGB1D4, NCBP2L, ACP7, KCNJ13, STAC2, KRTAP4-6, SHISA2, MFAP4, LRFN2, WDR86, KRT81, CATSPERH, ELFN2, KRTAP10-12, TDRD12, ANKRD62, CRB1, CNTNAP5, ZNF525, MYEOV, CATSPER4, IZUMO1R, MORN5, MS4A7, TSPAN11, CLEC18C, KRT26, CLDN25, HHIP, STPG4, CIMIP1, SPEF2, KRTAP8-1, GPR55, SNX7, CALN1, PLGLB2, KRTAP20-1, SMR3B, GDF7, STRC, STOX2, SMIM18, GPR61, PRG4, GALNT16, SLC16A12, MFAP2, POTEM, TMEM108, TMEM71, NTM, ANKRD30B, PLSCR4, CCDC73, KRT77, KRTAP10-6, REC114, GJB6, KRTAP12-1, TMEM89, MS4A8, CIB4, ODF4, MEGF11, LYZL4, GASK1A, SLC6A12, KCNK7, PDGFC, TMEM174, C9orf57, WFDC3, GALNT13, TSBP1, SLC45A1, NKD1, SMIM22, RTL4, TGM4, PCDH11X, LAD1, KCNF1, GPR15LG, SLC22A7, PRAMEF20, ART3, C18orf63, LACRT, ARL13A, TMEM150B, MEI4, CCDC148, ABHD12B, PLK5, TSG101, NCMAP, ANGPTL8, TMEM278, PRRG3, SCGB2B2, TPRX2, CCNP, TRABD2B, TRPC7, NIM1K, TMEM215, KCNE5, KRT85, WWC1, PTGES3L, CLDN17, CD300C, GREB1L, SIDT1, INSYN2B, ZSWIM9, FAM186A, CCER1, KRTAP4-12, LRRC52, LRRC9, KIAA1671, DUOX1, ASIC2, NBPF6, PLXDC2, KLHDC7A, SERINC4, FCRL1, TEKTL1, ADIG, NT5C3B, LRRTM1, C1orf94, KLHDC9, AQP12A, ABCG5, OVOL3, SPATA31F1, C6orf52, LGALS4, MT1HL1, CER1, CACNG3, UNC5C, PPDPFL, FAM167B, MEPE, DNAI3, SCGB1D2, CGB8, GPR183, LAMP5, ABCC11, KRTAP19-8, HLA-DPA1, MRGPRX4, SLC22A25, POU2AF3, CLDN2, PRLHR, NPFFR1, SLC17A9, PSORS1C1, PCDHB6, KCNT2, IFNL3, SPAM1, ATP6V0A1, SELL, MAP3K21, GPR15, OTOA, IFNL2, KRTAP20-2, GRAPL, TXNDC8, MAB21L3, LRRC75A, RGS13, CIMIP2A, NUTM2G, RHBDL2, TNIP3, TBC1D21, SLC5A2, KRT74, SUSD4, GPR37L1, SLC46A2, C2orf80, CRACDL, C10orf67, KRTAP27-1, SPANXC, GNG13, FAT4, ATP2C2, LACC1, XKR4, OTOS, KLRC4, CCDC38, FLRT3, DRC1, C5orf58, MRGPRE, KRT222, CDSN, CBLN1, ARL14EPL, CTXN2, NPPC, NTN5, TMEM221, IQCF1, NKAIN3, METTL21C, TMEM35A, FBLL1, SPATA16, GPR4, UPK1B, ITGB6, TMEM72, FAM216B, C22orf15, CNBD2, C5orf52, CLEC2A, KCNT1, SLC5A1, SDK2, UNC5D, LYLDT1, LHFPL4, TP53TG5, PLEKHG4B, BTBD17, CACNG4, TRO, ANKRD30BL, NUPR2, YKT6, SASH3, LOXHD1, COL10A1, OIT3, KLHL35, SPMIP6, EPPIN, CIAO2B, OCSTAMP, KRTAP10-2, C1QTNF2, C16orf89, EDRF1, HLA-E, VTCN1, NLRP9, KRTAP20-4, SLCO1C1, OPN5, LYPD2, PRR23D2, ZNF724, SPRR1A, ENKUR, CALHM6, VSTM1, CMKLR2, SLC9A4, NMS, KCNJ10, TMC1, TMEM139, PSG6, SPRY3, TRPV5, WDR97, CNTN2, GFRA2, TRHR, KRTAP4-7, TESC, PCDHB5, BEAN1, CYREN, SPACA7, LMNTD1, GPRC5D, FUT5, AARD, ALKAL1, KRTAP17-1, SPANXN5, ANKRD53, FABP12, LRRC31, CES4A, AMER3, LRRC73, CACNG7, SLC17A1, KRTAP9-4, PTCHD1, BPY2, SCGN, TMEM232, DYNAP, KCNA10, HTR3D, WFDC10B, KRTAP1-3, ERVV-2, IFI44, UMAD1, NLGN4Y, COL25A1, ZFAND1, FAM151A, ANKRD18A, KCNJ2, KRTAP9-1, CLEC4C, CD163, LCE2C, PALMD, FAM107A, LGALS16, MRGPRX1, PRB1, USP17L13, USP17L21, ERICH5, SLC6A18, KCNK18, GPR174, CLEC4G, ERICH2, CLDN10, FREY1, WFDC10A, TSPY9, KRT38, PLAC8, EPCIP, ARPP21, VSTM2B, STX5, TNFRSF13B, JAM2, GMNC, SPACA5, NKX1-1, AKR7L, IZUMO3, SMLR1, GAPT, BEST1, TENM3, TMEM47, CGAS, PRIMA1, GPR32, EZHIP, TMEM252, AOC1, MMD2, KIAA0408, RSPH14, C20orf144, MS4A10, CFAP97D1, CAPSL, CCDC166, STMND1, TMEM132B, GJB7, NMUR2, LCE1F, CFAP100, KANSL3, KCNS2, CD300LB, KANSL1, SNED1, INSL4, NLRP8, ANKFN1, PDCD6IP, LMAN1L, SMIM9, OSTN, DXO, PYHIN1, ARHGEF35, BANK1, NSG2, GPR82, PRR23C, DSG3, CSN2, PCDHGA12, HCAR2, KPRP, SPRED3, NRG4, ENTPD2, TTC22, TAAR2, LHFPL7, SLC22A2, LDOC1, MAMLD1, ADGRF1, SPX, PDCD1LG2, SLC22A13, GJB3, LCE3D, C20orf173, OLFML3, KCNA5, CACNG6, LCE1E, PCDH8, TPRG1, EMB, SCN7A, RNASE12, C4orf51, PRAC1, KRTAP1-5, DOK7, TMEM222, MLN, SLC4A9, TBC1D9, DHRS7C, TMEM40, DLEU7, TSPAN19, WWC3, CHRDL1, KRTAP3-1, REG3G, CLEC7A, COL6A5, HS3ST6, LRRC14B, ERICH6, VSTM2A, FTCDNL1, NSUN7, CFAP61, DAW1, CDH10, SLC5A7, PRAMEF4, C20orf141, CALML3, CLEC12A, ARMH4, TMEM200C, SOBP, DSC1, IGFL3, SPANXN1, CIMAP1A, PDE6C, REDIC1, MYO15B, LDLRAD4, LCNL1, FAM47A, STAC, AGRP, CLMB, FGF19, NWD2, ADGRD2, TP53TG3D, FAM149A, TMEM196, AGR3, KCNA6, BMP10, CIMIP2B, CBLN2, SPMIP7, MBD3L4, KRTAP13-3, CALCRL, TRAF3IP2, C1QTNF8, CPNE5, SLC44A3, RASSF6, SPRR2A, BICDL2, LCE3A, CMTM5, GPR149, KCNK17, ROBO4, RAD51AP2, MDGA2, TBC1D10A, SLC6A15, SPINK14, MC5R, RGMA, PRM1, USH2A, KRT72, BTNL2, TREM2, SLC35G3, PGAP4, KRTAP9-7, TMEM61, BSND, XAGE2, PRR23A, PSG3, FREM2, SLC18A3, AMTN, GDF5, TSPY3, TAC3, HS3ST2, LGI4, CFAP300, KLB, SAMD9L, GPR78, FYB2, PCDHGA5, JHY, CLEC3A, RASGEF1B, ZNF112, CD300LD, XIRP2, OCA2, VWC2L, CIMIP4, CDH22, FAM24A, CFAP54, OPTC, GJB5, CCDC85A, ARMH2, DPY19L2, FBLN7, CDH23, POTEH, SHISA9, COLEC10, KIAA0319, GPR173, MUCL3, KRTAP4-3, NMUR1, SNAP91, DNAAF1, MCOLN2, P2RY6, KRTAP5-11, RAET1G, C11orf86, TMEM132C, GOT1L1, CLDN24, FAM47B, NELL1, LRRC18, SLC28A2, TSPO2, P2RX3, C22orf31, GIMAP7, PRAMEF17, ANKRD2, NKAIN2, ADGRE3, KRTAP5-7, COL20A1, LELP1, NYAP1, CAPS2, CLEC17A, CATSPERZ, SPINT4, UNC93A, SLC16A14, TMEM125, TRABD2A, SPINT3, CCDC160, ZACN, FAM81A, TDRD10, CST11, ERVV-1, LRRC30, CLDN22, KRTAP2-1, DSEL, RSPH6A, CYP26C1, KRTAP19-5, CLCA4, TRPM2, PIEZO2, CCDC122, COL28A1, TMEM239, CALHM4, JCAD, PMCH, SPTSSB, RNASE11, PCNX2, ARL10, ALKAL2, FNDC10, SLC22A24, TMEM26, R3HDML, MLIP, SLCO1B3-SLCO1B7, ADGRE1, ANHX, PCDH9, GALNT3, NPFFR2, MINDY4B, DNAAF6, MAGEL2, AMELY, LRATD1, ATP10A, SUGCT, PRAMEF12, KRTAP9-2, ST8SIA1, RSPO4, PRB2, ODAM, GPR88, TMCO5A, FXYD6, ENTHD1, NHSL1, PCDH15, LYPD6B, CD6, ISM2, CCDC83, KRTAP10-11, KANK4, GPR148, SOSTDC1, RASA4B, GUCA2B, SCEL, LOXL1, SHISA3, CLEC5A, DPPA4, DRC2, AMOT, GAB4, TEX38, AQP5, ITGA9, PLSCR2, HEPN1, SPMAP2, TGM5, ZNF728, TSPAN16, DYDC1, CLVS1, DMP1, SPANXN3, TEX26, SPANXA1, WFDC8, SLC22A16, PLPPR5, PCDHGA7, KPLCE, C1orf185, FAM169A, CTAGE15, GPR12, UNC5A, DOK6, CBR3, PEX5L, PRR23D1, SERPINA10, LGR6, NCR2, TEX55, PROK1, SLC47A2, KRTAP2-2, SIRPB1, LCE2A, GSDMA, DAPL1, DPPA3, NHSL2, ANKRD18B, NLGN4X, PSG9, ANGPTL2, LCE6A, AFAP1L1, BEND4, EFCC1, C16orf78, MEGF6, SPRR2F, KRTAP19-3, TEKTIP1, CLEC19A, IFFO1, SHE, NXPE4, CCDC175, MCHR2, ADGB, TREML1, KRTAP10-8, KRTAP10-5, NT5DC4, GLB1L3, FGF16, NXPH1, INTS2, RFTN2, RHCG, SLC5A9, PILRA, C19orf84, BOD1L2, PROKR2, A3GALT2, FAM131B, EML1, CACNG2, PCDHB15, PLD5, FAM135B, GALP, SLITRK1, LHFPL5, NPPA, IQCF6, CGB2, PROM2, CCDC68, TRMT9B, CALCB, RFPL4AL1, GJC2, CCN4, MKRN2OS, GPR42, SCT, NXNL2, CFAP95, LRRC74A, LGI3, SDK1, SSTR4, FCN3, GRAMD1B, TAAR6, BEND7, SIGLEC11, DYDC2, TGM7, KCNV2, PRAMEF8, ENTREP2, NUDT10, SLC22A9, UCMA, RNASE9, ZDHHC22, SLFN5, TMEM240, LYPD1, RPE65, COL6A6, CDRT15L2, TMEM200A, FCRL6, PCDHGA11, SPANXA2, GPR6, MYCT1, NAALADL2, SPACA4, GUCA1C, PLEKHN1, GJA4, ABCG8, FMR1NB, ADGRF4, VPS4B, TM4SF5, CCDC177, WDR93, PSG11, EFCAB13, CEMP1, CLMN, SLC52A1, KLRD1, CGB1, OTOGL, MARVELD3, NPY4R, FAM86B2, HMSD, EVC, C14orf132, GYG2, LRRC38, CIMIP7, KRT75, ANO4, ERICH4, IFNA1, SLC4A4, SCGB3A2, ST8SIA2, PEX39, PTCHD3, LRRC3, FAM187A, GGTLC1, SAMD5, SPATA45, CD8B, POM121L2, LCE1D, DBF4B, PPP1R37, CCDC170, SCP2D1, POF1B, TCHH, HCRTR2, DEMA1, ITIH5, CDH20, GIMAP4, PHLDA3, FAT2, TCL1B, VWA7, LRRC10B, EFR3B, IFNE, HNRNPA2B1, SRGAP1, ZNF891, DDIT4L, KRT40, NUTM2D, CABP5, KIAA1549L, FAM187B, WFDC9, CCDC178, NPVF, PI3, EFCAB3, CLRN1, PRAMEF10, KRTAP13-2, PATE4, ADGRL2, FCN1, YIPF7, SPATA31D1, C1QTNF1, RD3, MRGPRG, ADGRF3, COA7, PRR23E, TRIML2, KCNJ9, CCDC152, PRR30, WFDC12, C12orf71, ARPIN, LSAMP, PCDH10, FAM47C, CNFN, CFAP299, C11orf91, RAN, ARRDC5, RGS21, GIP, KCNG1, PLEKHD1, RIMBP3C, QRFPR, LUZP4, KCNA3, PLSCR5, MROH2A, PRICKLE2, KRTAP4-8, DICER1, TMC3, TMEM225, C1QTNF7, SPATS2L, NUTM2E, WFDC1, NLRP11, SPOCK3, ECRG4, CSH2, TRAPPC2B, HBM, TRPM1, SLC36A2, AQP12B, AUTS2, FAM124A, FAM156B, CHAD, KRTAP6-1, CRHBP, SLCO3A1, SLAMF9, SLC52A3, RTL3, EDDM3A, WDFY4, SCGB1C1, OPRPN, PRAMEF1, PABPC1L2A, PRR32, GPR151, FNDC8, C3orf22, NME8, CFAP74, P2RY4, PRLH, PRAMEF19, TWIST2, CNBD1, NXPE2, SLC26A9, PGPEP1L, CD8A, C17orf67, FAM3A, BMP3, KRTAP4-4, VPREB1, NWD1, SPEM2, FAT3, FGL2, SLC38A6, TMEM132D, SLC10A6, DDTL, HOATZ, HLA-DPB1, GRXCR2, THSD4, CALHM2, VIT, IFNL1, RXFP2, USP17L17, SEMA5A, TCIM, KRTAP21-2, MBD3L3, CFAP144, TTC39C, KCNB2, TIFAB, ENPP5, TMEM52B, ENAM, CCDC190, CLDN16, GPR152, SLC17A4, KRTAP25-1, ACRV1, SPPL2C, DCDC1, HHLA1, C2CD4D, L1TD1, NPIPB9, TM4SF18, PPP1R3E, CD200R1L, TMEM151A, RAB27B, KERA, SHISAL1, XKR6, ANKS4B, OBP2B, KRT33A, DIO2, TIGIT, SHISA6, PGCKA1, SMPD3, PCDHGA8, VWA2, CDHR3, LRRN1, FAM111B, NALF2, BRINP2, KRTDAP, SNTN, MORC1, NOX3, SH3TC2, TXLNB, KNCN, KRTAP23-1, MICA, UCN3, PCDHB14, RPP21, ERLN, LRRC15, INSL5, C5orf46, ESM1, TRAPPC3L, AKNAD1, GRAMD2B, C6orf47, RLN3, CABP2, SLCO5A1, KRTAP9-6, KCNK15, LCE4A, TSPAN1, CIART, LRRC36, FDCSP, SPMIP10, NPS, LRRTM2, PCDHGB1, MROH9, GJA8, WDR38, ACSM6, CRTAC1, PCDH12, CBLIF, CD244, CTAGE6, LARGE1, AJAP1, CABP4, SHC3, NECTIN4, LYVE1, ZNF492, SLC16A11, GPA33, MS4A13, SHISAL2B, NNAT, LKAAEAR1, CLUL1, FCER2, PRAMEF6, HNRNPDL, RGR, ALOXE3, NPIPA5, TMEM178B, LRCH2, SPACA1, MFSD2A, TMEM31, UNC80, CCDC158, MUC22, SERPINI2, TOGARAM2, NDST3, TTLL9, USP17L10, CCHCR1, GRXCR1, LUZP2, NUTM2F, CSH1, LCE1A, EMILIN3, GSG1, KRTAP10-4, SMIM21, C2orf78, IGFBPL1, CDH6, GP2, COL8A2, KRTAP19-4, KRTAP4-2, MROH5, FAM163B, IFIT5, FAT1, PCDH19, CABCOCO1, RETNLB, CD177, C14orf180, CCDC89, LOC124900286, CLDN20, MT1M, TUSC1, COL9A1, OLFML1, C11orf87, SLC6A13, CDC20B, TMEM202, PTCHD4, TRPC6, EFCAB9, GPM6A, CRISP2, C11orf52, FAM181A, FGFBP2, TMEM270, KRTAP3-2, RASAL1, ARSF, COLEC12, CYS1, CFAP90, MAMDC2, SMTNL2, KCNJ16, TBC1D26, C1orf87, TOPAZ1, TRIM49C, KCNJ14, NPY5R, NECAB2, KRTAP22-2, C1orf167, SERPINB11, SLC5A10, TREML4, MC4R, EPS8L3, INTS7, CFAP276, RTP2, CSMD2, CIMIP6, AMBN, MTCL3, MAB21L4, NAT16, KRTAP10-10, PCP4L1, KRTAP4-16, NTN4
